Paper: PMC13752023
Source: Rummagene, which extracts columns of genes from supplementary tables. Genes are given as human symbols even where the study used another organism, and not in the table's order.

Column: Table5.xlsx-Sheet1-Supplementary_Table_5_The_contribution_of_target_genes_based_on_the_integration_of_five-dimensional_evidence_including_DEG_trajectory_LR_pathway_and_prognosis
Genes (68): ENTPD1 NKG7 AQP9 DSC3 RELA DNAJB1 MT-ND2 FOSL2 IFNG TCF7 CCR1 HCK CCL4 HSPA1A CD8A FFAR2 GZMA CCND2 MT-ATP6 CST7 IRF1 CTLA4 IL21 TOX F2R CXCL13 TIGIT CD226 FPR1 IL2 CCR5 PDCD1 HLA-E HLA-DRB1 FPR3 HLA-DQA1 HSPA1B HSPH1 CASP5 MT-ND1 CLEC2B PILRA GZMB RUNX3 G0S2 B2M PTPRC LAG3 HLA-DPA1 MT-CO2 TNF FCGR2A TRAF1 NFKB1 LEF1 SELPLG CD69 ALDH3A1 CCL3 RELB FCGR3B ITGB2 HLA-DRA MT-CO3 HLA-C DNAJA1 CX3CR1 MT-CO1
